Gene lists read by software from the paper's tables and supplementary files (Rummagene). Names were converted to human gene symbols, whatever the organism studied; row order is not kept.

Genes (9): CXCL10, CCL2, GAPDH, CXCL1, IL6, OAS1, TLR7, TLR3, IFITM3
Column: pathogens-13-01033.nxml-Table_1-Primer

Paper: PMC11676137
